Paper: PMC12699778
Source: Rummagene, which extracts columns of genes from supplementary tables. Genes are given as human symbols even where the study used another organism, and not in the table's order.

Column: ZEPT_A_2593212_SM0502.xlsx-Sheet1-Unnamed_3
Genes (38): ABCC3 GRIK3 JAK1 TBC1D32 ANKEF1 HPCAL1 MYOM1 LRP2 LIN7A ST6GALNAC3 MED13L EZH2 DIDO1 BUD13 DCC PTPN14 APBA1 ZNF610 SYDE2 SATB1 TPK1 TIMCC ARHGAP26 CATSPER4 KIF26B LITAF LRRTM4 KSR2 DPT ARAP2 LRRC49 POC1A RAPGEF4 CYP26B1 SNX16 TSPYL5 SASH1 CMIP
